Paper: PMC4823931 (part 4 of 6)
Gene lists read by software from the paper's tables and supplementary files (Rummagene). Names were converted to human gene symbols, whatever the organism studied; row order is not kept.

Column: cddis20161x3.xls-a-Gene_Symbol
Caption: Click here for additional data file
Genes (2013): A1BG, AAMDC, ABCA8, ABCC3, ABCC9, ABHD10, ABHD17B, ABHD17C, ABHD2, ABL1, ABLIM1, ABRAXAS1, ABTB2, ACACA, ACAT2, ACCS, ACKR3, ACOT7, ACSL1, ACSL4, ACSL5, ACTA2, ACTG1, ACTG2, ACTN1, ACTN4, ACTR10, ACTR2, ACTR3, ACTRT3, ACVR2B, ADAM19, ADAM33, ADAMTS12, ADAMTS3, ADAMTS4, ADAMTS9, ADARB1, ADCY7, ADD1, ADD3, ADGRA3, ADHFE1, ADRA2C, ADSL, ADSS1, AFAP1L1, AFF3, AGA, AGL, AGO1, AGPAT4, AGPS, AHCTF1, AHCYL2, AHI1, AHNAK, AHNAK2, AIRIM, AJUBA, AK1, AK2, AKAP1, AKAP13, AKAP8L, AKR1C1, AKT2, ALDH1B1, ALDH2, ALDH6A1, ALDH8A1, ALG13, ALG14, ALPK2, AMMECR1L, AMOT, ANAPC7, ANGEL1, ANGEL2, ANKMY2, ANKRD10, ANKRD13A, ANKRD16, ANKRD35, ANKRD42, ANKZF1, ANO4, ANP32A, ANPEP, ANTXR1, ANXA1, ANXA11, ANXA2, ANXA3, ANXA6, AOC2, AP1S1, AP2B1, AP2S1, APC, APH1A, APLF, APOBEC3F, APOBEC3G, APOL2, APOL6, APPL2, ARF3, ARG2, ARHGAP18, ARHGAP22, ARHGAP23, ARHGAP24, ARHGAP6, ARHGDIB, ARHGEF19, ARHGEF2, ARHGEF26, ARHGEF28, ARID5B, ARL8B, ARMH4, ARNT, ARNT2, ARPC1B, ARPC2, ARPC4, ARPC5, ARRB1, ARSG, ARSJ, ARSK, ASAH1, ASAP2, ASB1, ASL, ATF5, ATF7IP, ATG10, ATG7, ATL2, ATL3, ATOH8, ATP2A2, ATP2C1, ATP6AP2, ATP6V0B, ATP6V1G1, ATP8B1, ATP9A, ATPAF2, ATPSCKMT, ATRN, ATXN7, AUH, AUP1, AVPI1, B3GALNT1, B3GALT2, B3GLCT, B4GALT3, B9D1, BABAM2, BAIAP2L1, BAMBI, BASP1, BBS2, BCAP29, BCAT1, BCKDHB, BCKDK, BCL2L11, BCL6, BCL7C, BCLAF3, BDKRB1, BEND6, BET1, BEX2, BID, BLOC1S1, BLVRA, BMP2, BMP6, BNC1, BNC2, BOK, BORCS7, BORCS8, BPHL, BPNT2, BRCC3, BRWD1, BSG, BST1, BTBD10, BTG1, BTG3, BTN2A2, BTN3A3, C12orf75, C14orf93, C15orf61, C17orf58, C1GALT1C1, C1orf115, C1orf21, C1orf54, C3orf38, C4orf33, C5orf24, C6orf136, C8orf58, C9orf72, CAB39L, CABLES2, CACNA1A, CACYBP, CADM1, CALD1, CALHM2, CALHM6, CAMKK1, CAMLG, CAMTA1, CAND2, CAP1, CAP2, CAPG, CAPN1, CAPN2, CAPN7, CAPNS1, CARD6, CARD9, CARHSP1, CASD1, CASP8, CAT, CAV1, CAV2, CAVIN1, CAVIN3, CBR3, CBX7, CCBE1, CCDC102A, CCDC117, CCDC167, CCDC170, CCDC50, CCDC68, CCDC69, CCDC71, CCDC8, CCDC80, CCDC81, CCDC88A, CCDC90B, CCDC92, CCL2, CCL7, CCNB1IP1, CCND2, CCNJ, CCNL1, CCNYL1, CD109, CD1D, CD200, CD59, CD68, CD83, CDC16, CDC37L1, CDC42, CDC42BPA, CDC42EP3, CDC42EP4, CDC42EP5, CDC42SE2, CDC50A, CDCA7, CDCA7L, CDH11, CDK6, CDKN1A, CDKN1B, CDKN1C, CDKN2A, CDKN2B, CDR2, CDS2, CEBPA, CEBPB, CEBPD, CELSR2, CEP112, CEP120, CEP15, CEP350, CEP41, CEP44, CEP57, CEP78, CEP89, CERKL, CERS6, CERT1, CES2, CFAP300, CFAP36, CFH, CFI, CFL2, CGA, CHEK1, CHGB, CHML, CHMP1A, CHMP1B, CHMP6, CHN1, CHST11, CHST7, CHSY1, CKB, CLCN5, CLDN1, CLDN11, CLDND1, CLHC1, CLIC1, CLIC3, CLIC4, CLN5, CLN8, CLTC, CMIP, CMTM3, CNBP, CNN2, CNN3, CNNM3, CNOT6L, CNPY4, CNTN3, CNTN4, COA5, COA6, COASY, COCH, COL11A1, COL1A1, COL3A1, COL5A2, COMMD1, COMMD4, COMMD7, COMMD8, COMMD9, COMP, COPG2, COPS6, COPZ2, COQ10B, COQ3, CORIN, CORO1C, CORO2B, COTL1, COX14, COX20, CPA4, CPEB4, CPNE3, CPPED1, CPSF6, CPT1A, CRADD, CREB3L1, CREB3L2, CREBRF, CREBZF, CREG1, CRELD1, CRIP1, CRISPLD2, CRLF1, CRLF3, CRTAP, CRTC3, CRY1, CRYAB, CRYL1, CRYZ, CRYZL1, CSGALNACT1, CSGALNACT2, CSNK1A1, CSNK1E, CSNK2A2, CST2, CSTPP1, CTDSPL, CTH, CTHRC1, CTNNBIP1, CTSZ, CTTN, CTTNBP2NL, CUEDC1, CUX1, CWF19L2, CXCL12, CXCL8, CXCR4, CYB5R2, CYP1B1, CYRIB, DAPK3, DARS2, DBI, DBN1, DBNL, DCAF16, DCAF6, DCP1A, DCTPP1, DCUN1D2, DDAH1, DDAH2, DDHD2, DDX24, DDX3Y, DDX60, DDX60L, DENND1B, DENND2B, DENND4C, DENND5B, DENR, DEPP1, DEPTOR, DERA, DERL1, DESI1, DFFA, DGKE, DGKZ, DHCR24, DHCR7, DHRS1, DHRS12, DHX9, DIAPH1, DIAPH3, DIO2, DIPK2A, DLC1, DLD, DLG1, DLG3, DLG5, DMAP1, DMXL1, DNAJB1, DNAJB9, DNAJC1, DNAJC15, DNAJC17, DNAJC18, DNAJC24, DNAJC30, DNAJC7, DNALI1, DNASE2, DNER, DOCK10, DOCK7, DOP1B, DPH2, DPP7, DPYSL2, DPYSL3, DR1, DRAM1, DRAM2, DRAP1, DROSHA, DTD1, DTD2, DTNBP1, DTX3L, DUSP1, DUSP14, DUSP28, DUSP4, DYNC2I2, DYNLL1, DYNLT2B, DYRK2, DZIP3, EAF2, ECD, ECHDC2, ECHS1, EDA2R, EDNRA, EDNRB, EEF1AKMT2, EEIG2, EFCAB11, EFEMP1, EFHD2, EFNB2, EGF, EGFR, EGR1, EHBP1L1, EHD1, EHD2, EHD3, EHD4, EIF1AD, EIF1AX, EIF1AY, EIF2AK3, EIF2S3, EIF5, EIF6, EIPR1, ELAVL1, ELOVL1, ELOVL6, ELP5, EMC2, EMC8, EMILIN2, EML1, EML4, EMP2, EMP3, ENAH, ENC1, ENO3, EPG5, EPHA4, EPPK1, EPS8L2, EPYC, ERAP1, ERBIN, ERCC1, ERCC2, ERCC8, EREG, ERF, ERO1B, ERP44, ESRRA, ESYT1, ETNK1, EVA1A, EVA1C, EWSR1, EXO5, EXOC6, EXOC7, EXOG, EXT1, EXTL1, EXTL2, EZR, FABP5, FAIM, FAM117B, FAM131A, FAM13A, FAM13B, FAM167A, FAM171A1, FAM174A, FAM219B, FAM241A, FAM24B, FAM43A, FAM53B, FAM76A, FAM89A, FAP, FAR2, FAS, FBLIM1, FBN2, FBXL2, FBXO21, FBXO28, FBXO32, FBXO33, FBXO45, FBXO9, FBXW7, FCHSD1, FDX2, FECH, FEM1A, FER, FERMT2, FERRY3, FGF1, FGF7, FGF9, FGFR1, FGFR1OP2, FHL1, FHOD1, FIBIN, FIGNL1, FILIP1L, FJX1, FKBP11, FKBP1A, FKBP7, FLNB, FLNC, FLOT2, FN1, FNBP4, FNDC3A, FOS, FOSL2, FOXD1, FOXF1, FOXL1, FOXL2, FOXO1, FOXP1, FOXQ1, FOXRED2, FRAT2, FREM2, FRMD4A, FRMD6, FRZB, FSTL3, FUBP1, FUOM, FUS, FYN, FYRD1, FZD5, FZD7, FZR1, GAB2, GABARAPL2, GAD1, GADD45GIP1, GAL3ST4, GALE, GALK2, GALM, GALNT10, GALNT15, GALNT6, GAR1, GAS6, GAS7, GATAD1, GATB, GATC, GATD1, GBP1, GBP2, GBP3, GBP4, GCAT, GCHFR, GCNT1, GDAP1, GDE1, GDF15, GDPD1, GFOD2, GFPT1, GFUS, GGACT, GGT5, GID4, GIGYF2, GINS4, GIPC1, GIT2, GJC1, GK, GLCCI1, GLIPR1, GLIS3, GLO1, GLS, GLUL, GMCL1, GMNC, GNAI1, GNAI2, GNB4, GNG12, GNG2, GNG4, GOLT1B, GORASP1, GPN3, GPNMB, GPR137B, GPR153, GPR155, GPR183, GPX3, GRAMD1A, GRIA4, GRSF1, GSE1, GSN, GSS, GSTA1, GTF2IRD1, GTF3C6, GTPBP1, GTPBP8, GUCA1B, GUSB, GZF1, H6PD, HACD1, HACD4, HAGH, HAND2, HAPLN3, HAS2, HAUS3, HBEGF, HBP1, HDAC1, HDAC4, HDAC6, HEATR3, HEBP2, HECA, HEG1, HENMT1, HERPUD2, HES6, HEY1, HFE, HIF1AN, HIPK2, HIPK3, HK2, HLA-DPA1, HLA-E, HMGB1, HMGB3, HNMT, HNRNPA3, HNRNPD, HNRNPDL, HNRNPM, HNRNPR, HNRNPU, HOMER1, HOMER3, HOXA5, HOXC8, HPD, HPRT1, HRAS, HRH1, HS6ST1, HSD11B1, HSD17B1, HSD17B10, HSF2, HSPA12A, HSPB1, HSPBAP1, HYI, IARS1, ID4, IDS, IER3IP1, IFI16, IFI27, IFI27L2, IFI35, IFI6, IFIT1, IFIT2, IFIT3, IFITM10, IFNGR1, IFRD1, IFT22, IFT25, IFT80, IGDCC4, IGFBP1, IGFBP2, IGFBP3, IGFBP4, IGFBP7, IGIP, IKBIP, IKZF5, IL11, IL15, IL17RC, IL1B, IL1R1, IL20, IL33, IL33R, IL6ST, ILF3, ILK, IMMP2L, ING1, ING3, INHBA, INMT, INPP1, INSR, INTS10, INTS4, INTS9, IPO5, IQCK, IQGAP1, IRAG1, IRAK2, IRF1, IRF2BP2, IRF9, IRS2, ISG15, ITGA4, ITGA5, ITGB1BP1, ITGBL1, ITM2B, ITPA, ITPR1, ITPR3, ITPRIP, IVD, JAG1, JARID2, JCAD, JDP2, JHY, JMJD4, JMY, JPH1, JPT1, JUN, KAT8, KBTBD3, KBTBD6, KBTBD7, KCNE4, KCNJ14, KCNJ8, KCNK1, KCNK3, KCNMA1, KCTD10, KCTD9, KDM7A, KDR, KDSR, KHDRBS1, KHDRBS3, KHNYN, KIAA0319L, KIF1B, KIF21A, KIF26B, KIF3C, KIZ, KLF12, KLF15, KLF2, KLF3, KLF4, KLF5, KLF9, KLHL15, KLHL2, KLHL21, KLHL24, KLHL26, KLHL28, KLHL5, KPNB1, KRABD5, KRAS, KRT18, KRT19, KRTAP1-5, L1CAM, L3MBTL3, LAMA1, LAMP2, LARP1B, LARP6, LASP1, LATS2, LAYN, LBH, LCLAT1, LEAP2, LEFTY1, LEFTY2, LEPR, LETMD1, LGALS3, LGMN, LIAS, LIF, LIMA1, LIMCH1, LIMD1, LIMS2, LIN52, LITAF, LLGL1, LMAN1, LMCD1, LMNA, LMNB2, LMO7, LNX2, LONRF2, LOXL1, LOXL4, LPCAT2, LRP4, LRP8, LRPAP1, LRRC17, LRRC23, LRRC49, LRRC58, LRRN4CL, LSAMP, LSM5, LSMEM1, LSR, LSS, LTBP1, LXN, LY96, LYPD1, LYRM2, LYSMD2, LZIC, MACF1, MACIR, MAD1L1, MAF, MAFB, MAFF, MAFG, MAFK, MAGED2, MAGOHB, MAMLD1, MAN2A2, MANBA, MANSC1, MAOA, MAOB, MAP1A, MAP1B, MAP2, MAP3K14, MAP3K2, MAP3K20, MAP3K4, MAP3K7CL, MAP4, MAP4K5, MAP7, MAPK10, MAPK12, MAPK13, MAPK3, MASP1, MAVS, MB21D2, MBD4, MBOAT2, MCC, MCEE, MCUB, ME1, ME3, MEAK7, MECR, MED7, MEF2D, MEGF9, MEST, MET, METRNL, METTL25B, METTL2B, METTL6, MFSD1, MFSD2A, MGLL, MGMT, MIA2, MIA3, MICAL1, MICAL2, MICU2, MIF4GD, MILR1, MKX, MLH1, MLLT11, MLLT3, MLPH, MMD, MMP10, MMP12, MMP14, MOB3A, MOB3B, MOGS, MOV10, MPDU1, MPRIP, MPZL3, MR1, MRGPRF, MRPL1, MRPL11, MRPL15, MRPL23, MRPL28, MRPL34, MRPL43, MRPS25, MSMO1, MSN, MSRA, MSRB3, MT1A, MT1F, MT1G, MT1M, MT1X, MTA3, MTFR1, MTMR1, MTMR11, MTRF1L, MTUS1, MXD1, MXRA5, MYADM, MYL12A, MYL6, MYL6B, MYLIP, MYLK, MYO1B, MYO1C, MYO6, NAALADL1, NACAD, NANOS1, NAP1L1, NAV1, NAV3, NAXD, NCALD, NCBP1, NCBP3, NCDN, NDRG3, NDST1, NDUFB7, NDUFS2, NECAP2, NEDD1, NEDD4L, NEFL, NEFM, NEGR1, NELFCD, NES, NET1, NEU1, NEXN, NF1, NF2, NFE2L3, NFIL3, NFIX, NFKB1, NFKBIA, NFKBIE, NFYB, NHLRC1, NHLRC3, NIBAN1, NIBAN2, NICN1, NIN, NIPA1, NIPSNAP1, NIPSNAP3A, NLRC5, NLRP1, NME4, NMI, NOA1, NOAZFP, NOL9, NOTCH1, NPC1, NPC2, NPR1, NPTX1, NQO1, NR2C2AP, NR4A1, NR4A2, NR4A3, NREP, NRM, NRXN3, NSD1, NSUN2, NT5C2, NT5M, NTAN1, NUBPL, NUDT21, NUFIP2, NXPE3, OAS3, OAZ2, OBSL1, OCEL1, OGG1, OLFML3, OLR1, OPTN, ORAI2, OSBP, OSBPL2, OSBPL3, OSGIN2, OSMR, OSR2, OSTM1, OTUD1, OTUD7B, OTULIN, OTULINL, OXNAD1, OXTR, P2RX4, P3H2, P4HA3, P4HTM, PABPC4, PACC1, PAIP1, PAK1, PALLD, PAM, PANK1, PANK4, PANX1, PAOX, PAPPA, PAPSS1, PARM1, PARP1, PARP14, PARP3, PARP9, PARVA, PAWR, PAXBP1, PBDC1, PBX1, PC, PCBP4, PCID2, PCMTD1, PCNX2, PCSK1, PCSK5, PCYOX1L, PCYT1A, PDCD1LG2, PDCD6, PDCL3, PDE4B, PDE4D, PDE5A, PDE9A, PDGFA, PDGFC, PDGFRA, PDGFRL, PDHB, PDK4, PDLIM2, PDLIM4, PDLIM5, PDLIM7, PDP1, PDSS1, PDXDC1, PDZD11, PEAK1, PEAR1, PENK, PER1, PERP, PEX10, PEX39, PFDN1, PFKFB2, PFKFB4, PFN1, PGAP1, PGBD3, PGM2L1, PGM3, PGPEP1, PGRMC1, PHB1, PHC2, PHF10, PHKA1, PHKB, PHLDA2, PHLDB1, PHLPP2, PHTF1, PHTF2, PHYH, PI15, PID1, PIEZO1, PIF1, PIGB, PIGF, PIGL, PIGM, PIGX, PIK3R1, PIM2, PIM3, PIP4K2A, PIP4P1, PITPNC1, PKD2, PKM, PLA2G12A, PLA2G4A, PLA2G4C, PLAAT4, PLAG1, PLAUR, PLCB1, PLCL1, PLD1, PLEC, PLEKHA1, PLEKHA3, PLEKHA4, PLEKHG4, PLIN3, PLPP1, PLPP2, PLPP3, PLPP5, PLPPR4, PLS3, PLSCR1, PLXNA1, PMEPA1, PNISR, PNKD, PNPLA4, PODXL, POLR3B, POLR3E, POLR3H, POLRMT, POP1, POSTN, PPARA, PPARGC1A, PPAT, PPHLN1, PPIL1, PPIL6, PPM1A, PPME1, PPP1CA, PPP1R14B, PPP2R3A, PPP3CB, PPP4C, PPP4R1, PPP4R2, PPTC7, PRDM1, PRDM8, PRDX6, PREPL, PRG2, PRICKLE1, PRIM2, PRKAB2, PRKAG2, PRL, PRMT1, PRMT2, PRMT6, PRMT7, PROK1, PRP4K, PRPS2, PRR13, PRRG1, PRSS12, PRSS23, PRSS3, PRSS35, PRTFDC1, PRUNE1, PRXL2A, PSAT1, PSMA1, PSMB10, PSMB7, PSMB9, PSMD2, PSME2, PSME3, PSME4, PSPC1, PSPH, PSTK, PSTPIP2, PTGFR, PTGFRN, PTGS1, PTGS2, PTHLH, PTMS, PTP4A1, PTPRD, PTPRF, PTPRG, PTPRM, PUS7L, PWP1, PWWP3B, PXMP2, PXN, PXYLP1, PYCARD, PYCR2, QKI, QPRT, QTMAN, RAB15, RAB20, RAB21, RAB31, RAB33B, RAB38, RAB3A, RAB3B, RABEP1, RABGAP1L, RAC1, RAC2, RAD23B, RAD52, RALB, RALGPS2, RANBP3, RAP1GDS1, RAPH1, RASAL2, RASD1, RASGRP1, RASL10B, RASL11B, RASSF4, RASSF8, RB1CC1, RBBP6, RBBP9, RBCK1, RBL2, RBM15, RBM3, RBM33, RBMS3, RBP4, RBPMS, RCAN1, RCAN2, RCAN3, RCBTB1, RCC1, RCL1, REL, RELL1, RFC2, RFX5, RGCC, RGS16, RGS2, RGS4, RGS5, RHBDF1, RHBDL2, RHEB, RHNO1, RHOB, RHOBTB2, RHOBTB3, RHOC, RICTOR, RIGI, RIMS2, RIPK2, RIPOR3, RITA1, RNF113A, RNF115, RNF13, RNF144A, RNF182, RNFT1, RNMT, ROGDI, RORA, RORB, RPAIN, RPL31, RPL32, RPL35A, RPL39L, RPS14, RRP7A, RSBN1, RSPO3, RSRC2, RSU1, RTN4, RUFY3, RUNX1T1, RWDD3, S100A10, S100A11, S100A13, S100A16, S100A3, S100A4, S1PR1, SAFB2, SALL1, SAMD9, SAMD9L, SAMHD1, SAT1, SAT2, SAXO6, SC5D, SCAMP1, SCARA5, SCD, SCFD1, SCML1, SCN9A, SDC1, SDC2, SDC3, SDC4, SDE2, SDHAF1, SDHAF4, SEC14L1, SEC62, SECISBP2L, SEL1L3, SELENBP1, SELENOK, SELENOW, SEMA3C, SEMA7A, SERAC1, SERP2, SERPINB6, SERPINB8, SERPINB9, SERPINE1, SERPINH1, SERPINI1, SERTAD3, SESN1, SESTD1, SF3B3, SFPQ, SFT2D2, SGCE, SGMS2, SGTB, SH2B3, SH2D4A, SH3BGR, SH3BGRL, SH3BGRL3, SH3BP1, SH3BP2, SH3BP5, SH3D19, SH3PXD2A, SHB, SHC1, SHFL, SHKBP1, SHMT2, SHROOM3, SIAH1, SIAH2, SIK1, SIK2, SIK3, SINHCAF, SIPA1L2, SIRT1, SIX4, SKA2, SLC11A2, SLC14A1, SLC16A3, SLC16A4, SLC16A6, SLC17A5, SLC18B1, SLC19A2, SLC1A2, SLC22A17, SLC24A3, SLC25A16, SLC25A19, SLC25A25, SLC25A33, SLC25A38, SLC25A43, SLC26A6, SLC2A12, SLC2A13, SLC2A6, SLC30A5, SLC31A1, SLC35A2, SLC35A3, SLC35B4, SLC35D2, SLC36A1, SLC37A3, SLC38A5, SLC38A6, SLC39A9, SLC3A2, SLC40A1, SLC41A1, SLC46A1, SLC47A1, SLC49A4, SLC5A3, SLC66A3, SLC6A6, SLC7A2, SLC7A6, SLC7A8, SLC9A7, SLCO2A1, SLFN11, SLIT2, SLK, SMAGP, SMARCA1, SMC6, SMCHD1, SMCO4, SMOX, SMPDL3A, SMTN, SMU1, SMURF1, SMURF2, SNAP25, SNED1, SNF8, SNRK, SNRNP25, SNRNP35, SNRPA1, SNRPD1, SNTB1, SNX13, SNX16, SNX31, SNX6, SNX7, SNX8, SOCS1, SOCS2, SOCS3, SOCS5, SORT1, SP100, SP110, SP4, SPAG4, SPATS2L, SPEG, SPICE1, SPIN3, SPMIP4, SPOCD1, SPOPL, SPRYD4, SPSB3, SPTAN1, SPTBN1, SPTSSA, SPTY2D1, SREBF2, SRI, SRPRB, SRPX, SRR, SRSF1, SRSF11, SRSF2, SRSF3, SRSF6, SSBP3, SSR1, SST, ST3GAL2, ST3GAL5, ST6GALNAC5, ST6GALNAC6, ST7L, STARD4, STAT5A, STAT5B, STAT6, STC1, STC2, STEAP3, STIMATE, STK10, STK17A, STK17B, STK3, STMN1, STX16, STXBP1, SUB1, SULF1, SULF2, SUMF2, SUPT7L, SUSD1, SUSD6, SYNC, SYNCRIP, SYNDIG1L, SYNE1, SYNE3, SYNGR2, SYNPO2, SYPL2, SYTL5, SYVN1, TAB3, TADA3, TAF3, TAF5, TAGLN2, TANC1, TBC1D15, TBC1D8, TBCB, TBCE, TBL1X, TBL1XR1, TBL2, TBX3, TBXA2R, TCEA3, TCEAL7, TCF3, TCF7L1, TCF7L2, TCIM, TDP2, TDRD7, TDRP, TEAD2, TEFM, TEK, TENT5B, TENT5C, TERF2IP, TES, TESK2, TET3, TEX261, TFAP2C, TFDP1, TFPI, TFPI2, TGDS, TGFB1I1, TGFBR2, TGIF1, TGIF2, THADA, THAP3, THBS1, THBS2, THBS3, THEM4, THEMIS2, THOC2, THUMPD1, TIMM8B, TIMP3, TINAGL1, TIPARP, TK1, TLE3, TLE4, TLE6, TLK1, TLN1, TM9SF4, TMCC1, TMCO1, TMED4, TMEM106C, TMEM120B, TMEM126A, TMEM130, TMEM154, TMEM167B, TMEM17, TMEM171, TMEM177, TMEM178A, TMEM200A, TMEM208, TMEM220, TMEM234, TMEM237, TMEM245, TMEM33, TMEM39A, TMEM41B, TMEM44, TMEM52B, TMEM54, TMEM68, TMEM81, TMEM87A, TMEM8B, TMF1, TMTC1, TNFRSF19, TNFSF13B, TNFSF4, TNS1, TNS3, TOM1, TP53I3, TPCN1, TPD52L1, TPGS2, TPM1, TPM2, TPM4, TPMT, TPRA1, TRA2B, TRAF5, TRAK2, TRAM2, TRAPPC5, TRDMT1, TREM1, TRERF1, TRHDE, TRIB2, TRIM14, TRIM23, TRIM32, TRIM4, TRIM59, TRIM6, TRIM8, TRIO, TRIOBP, TRIP6, TRIQK, TRNAU1AP, TRNP1, TRNT1, TRO, TRPM3, TRPV2, TSC22D3, TSEN15, TSHZ3, TSLIG1, TSPAN12, TSPAN17, TSPO, TTC13, TTC14, TTC27, TTC28, TTC39C, TTC7B, TTPAL, TUBA1A, TUBA1C, TUBB, TUBB2A, TUBB3, TUBB4B, TUBB6, TUBD1, TUBE1, TUFT1, TWF2, TWIST1, TXNDC16, TXNDC17, TXNRD2, UACA, UBA6, UBE2Q1, UBE2W, UBN2, UBR3, UCHL1, UCHL3, UFD1, UFL1, UGCG, UGGT2, UGP2, UHRF1, UNC119B, UPF1, URB1, UROD, UROS, USP13, USP15, USP31, USP36, USP38, USP44, USP46, USP54, USP9X, UST, UVRAG, VAMP4, VAMP5, VANGL1, VASH2, VASP, VCL, VCPKMT, VDR, VEGFC, VGLL4, VKORC1L1, VPS29, VPS35L, VPS37A, VPS52, VSIR, VSTM4, WARS1, WDR1, WDR20, WDR4, WDR41, WDR75, WDR77, WDR86, WEE1, WFDC1, WFS1, WHAMM, WIPF1, WIPI1, WLS, WNK4, WNT1, WNT4, WSB1, WT1, WTAP, XAF1, XYLT1, YIPF6, YME1L1, YPEL1, YPEL4, YRDC, YWHAB, YWHAH, YWHAZ, YY1, ZBED1, ZBTB11, ZBTB16, ZBTB33, ZBTB38, ZBTB46, ZC3H14, ZC3H6, ZC3H7B, ZC3HC1, ZCCHC2, ZCCHC7, ZDHHC14, ZDHHC2, ZFHX4, ZFYVE27, ZHX1, ZHX2, ZMIZ1, ZMYM4, ZNF135, ZNF154, ZNF226, ZNF230, ZNF24, ZNF25, ZNF277, ZNF280D, ZNF331, ZNF33B, ZNF365, ZNF37A, ZNF397, ZNF436, ZNF439, ZNF449, ZNF451, ZNF469, ZNF480, ZNF503, ZNF512, ZNF516, ZNF562, ZNF567, ZNF570, ZNF577, ZNF585A, ZNF594, ZNF605, ZNF655, ZNF672, ZNF69, ZNF780A, ZNF789, ZNF805, ZNF836, ZNF880, ZNRF1, ZRANB1, ZSCAN26, ZSWIM6, ZUP1, ZXDC

Column: cddis20161x3.xls-a-Ensembl
Caption: Click here for additional data file
Genes (1936): A1BG, AAMDC, ABCA8, ABCC3, ABCC9, ABHD10, ABHD17B, ABHD17C, ABHD2, ABL1, ABLIM1, ABRAXAS1, ABTB2, ACAT2, ACCS, ACKR3, ACOT7, ACSL1, ACSL4, ACSL5, ACTA2, ACTB, ACTG1, ACTG2, ACTN1, ACTN4, ACTR10, ACTR2, ACTR3, ACTRT3, ADAM19, ADAM33, ADAMTS12, ADAMTS3, ADAMTS4, ADAMTS9, ADARB1, ADCY7, ADD1, ADD3, ADGRA3, ADGRE5, ADHFE1, ADRA2C, ADSL, ADSS1, AFAP1L1, AFF3, AGA, AGL, AGO1, AGPAT4, AGPS, AHCTF1, AHCYL2, AHI1, AHNAK, AHNAK2, AIRIM, AJUBA, AK2, AKAP1, AKAP13, AKAP8L, AKR1C1, AKR1C2, AKT2, ALDH1B1, ALDH2, ALDH6A1, ALDH8A1, ALG13, ALG14, ALKBH5, ALPK2, AMMECR1L, AMOT, ANAPC7, ANGEL1, ANGEL2, ANKMY2, ANKRD10, ANKRD13A, ANKRD35, ANKRD42, ANKZF1, ANP32A, ANPEP, ANTXR1, ANXA1, ANXA11, ANXA2, ANXA3, ANXA6, AOC2, AP1S1, AP2B1, AP2S1, APC, APH1A, APLF, APOBEC3F, APOBEC3G, APOL2, APPL2, ARF3, ARG2, ARHGAP18, ARHGAP22, ARHGAP24, ARHGAP6, ARHGDIB, ARHGEF19, ARHGEF2, ARHGEF26, ARHGEF28, ARID5B, ARL8B, ARMH4, ARNT, ARNT2, ARPC1B, ARPC2, ARPC4, ARPC5, ARRB1, ARSJ, ARSK, ASAP2, ASB1, ASL, ATF5, ATF7IP, ATG10, ATG7, ATL2, ATL3, ATOH8, ATP2A2, ATP2C1, ATP6AP2, ATP6V0B, ATP6V1G1, ATP8B1, ATP9A, ATPSCKMT, ATRN, ATXN7, AUH, AVPI1, B3GALNT1, B3GALT2, B3GLCT, B3GNT5, B4GALT3, B4GAT1, B9D1, BABAM2, BAIAP2L1, BAMBI, BASP1, BBS2, BCAP29, BCAT1, BCKDHB, BCKDK, BCL2L11, BCL7C, BCLAF3, BDKRB1, BEND6, BET1, BEX2, BID, BLOC1S1, BLVRA, BMP2, BMP6, BNC1, BNC2, BOK, BORCS7, BORCS8, BPHL, BPNT2, BRCC3, BRWD1, BSG, BST1, BTBD10, BTG1, BTG3, BTN2A2, BTN3A3, C12orf75, C14orf93, C15orf61, C1GALT1C1, C1orf115, C1orf21, C1orf54, C3orf38, C4orf33, C5orf24, C8orf58, C9orf72, CA13, CAB39L, CABLES2, CACNA1A, CACYBP, CADM1, CALD1, CALHM2, CALHM6, CALM3, CAMKK1, CAMLG, CAMTA1, CAND2, CAP1, CAP2, CAPG, CAPN1, CAPN2, CAPN7, CAPNS1, CARD6, CARD9, CARHSP1, CASD1, CASP8, CAT, CAV1, CAV2, CAVIN1, CAVIN3, CBR3, CBX7, CCDC102A, CCDC117, CCDC167, CCDC170, CCDC50, CCDC68, CCDC69, CCDC71, CCDC8, CCDC80, CCDC81, CCDC88A, CCDC90B, CCDC92, CCL2, CCL7, CCNB1IP1, CCND2, CCNJ, CCNL1, CCNYL1, CD109, CD1D, CD200, CD68, CD83, CD9, CDC16, CDC37L1, CDC42, CDC42BPA, CDC42EP3, CDC42EP4, CDC42SE2, CDC50A, CDCA7, CDCA7L, CDH11, CDK6, CDKN1A, CDKN1B, CDKN1C, CDKN2A, CDKN2B, CDR2, CDS2, CEBPB, CEBPD, CELSR2, CEP112, CEP120, CEP15, CEP350, CEP41, CEP44, CEP78, CEP89, CERKL, CERS6, CES2, CFAP300, CFAP36, CFH, CFI, CFL2, CGA, CHEK1, CHGB, CHML, CHMP1A, CHMP1B, CHMP3, CHMP6, CHN1, CHST11, CHST7, CHSY1, CKB, CLCN5, CLDN1, CLDN11, CLDND1, CLHC1, CLIC3, CLIC4, CLN5, CLN8, CLTC, CMTM3, CNN2, CNN3, CNOT6L, CNPY4, CNTN3, CNTN4, COA5, COA6, COASY, COCH, COL11A1, COL1A1, COL3A1, COL5A2, COMMD1, COMMD4, COMMD7, COMMD8, COMP, COPG2, COPS6, COPZ2, COQ10B, COQ3, CORIN, CORO1C, CORO2B, COTL1, COX14, COX20, CPA4, CPEB4, CPNE3, CPPED1, CPSF6, CPT1A, CRADD, CREB3L1, CREB3L2, CREB5, CREBRF, CREBZF, CREG1, CRELD1, CRISPLD2, CRLF1, CRLF3, CRTC3, CRY1, CRYBG1, CRYL1, CRYZ, CRYZL1, CSGALNACT1, CSGALNACT2, CSNK1E, CSNK2A2, CST2, CSTPP1, CTDSPL, CTH, CTHRC1, CTNNBIP1, CTNND1, CTSZ, CTTN, CTTNBP2NL, CUEDC1, CWF19L2, CXCL12, CXCL8, CXCR4, CYB5R2, CYP1B1, CYRIB, DAPK3, DARS2, DBI, DBN1, DBNL, DCAF16, DCAF6, DCTPP1, DCUN1D2, DDAH1, DDHD2, DDX24, DDX3Y, DDX60, DDX60L, DENND1B, DENND2B, DENND4C, DENND5B, DENR, DEPP1, DEPTOR, DERA, DERL1, DESI1, DFFA, DGKE, DGKZ, DHCR24, DHCR7, DHRS1, DHRS12, DHX9, DIAPH1, DIAPH3, DIO2, DIPK2A, DLC1, DLD, DLG1, DLG3, DLG5, DMAP1, DMXL1, DNAJB1, DNAJB9, DNAJC1, DNAJC15, DNAJC17, DNAJC18, DNALI1, DNASE2, DNER, DOCK10, DOCK7, DOP1B, DPH2, DPP7, DPYSL2, DPYSL3, DR1, DRAM1, DRAM2, DRAP1, DROSHA, DST, DTD1, DTD2, DTNBP1, DTX3L, DUSP1, DUSP28, DUSP4, DYNC2I2, DYNLL1, DYNLT2B, DYRK2, DZIP3, EAF2, ECD, ECHDC2, ECHS1, EDA2R, EDNRA, EDNRB, EEF1AKMT2, EEIG2, EFCAB11, EFEMP1, EFHD2, EFNB2, EGF, EGFR, EGR1, EHBP1L1, EHD1, EHD2, EHD3, EHD4, EIF1AD, EIF1AX, EIF1AY, EIF2AK3, EIF4A2, EIF5, EIF6, EIPR1, ELAVL1, ELMOD1, ELOVL1, ELOVL6, ELP5, EMC2, EMC8, EMILIN2, EML1, EML4, EMP2, EMP3, ENAH, ENC1, ENO3, EPG5, EPHA4, EPS8L2, EPYC, ERAP1, ERBIN, ERCC1, ERCC2, ERCC8, EREG, ERF, ERO1B, ERP44, ESRRA, ESYT1, EVA1A, EVA1C, EWSR1, EXO5, EXOC6, EXOC7, EXT1, EXTL1, EXTL2, EZR, FAIM, FAM117B, FAM131A, FAM13A, FAM13B, FAM167A, FAM171A1, FAM174A, FAM219B, FAM241A, FAM24B, FAM43A, FAM53B, FAM89A, FAP, FAR2, FAS, FBLIM1, FBN2, FBXL2, FBXO21, FBXO28, FBXO32, FBXO33, FBXO45, FBXO9, FBXW7, FCHSD1, FECH, FEM1A, FER, FERMT2, FERRY3, FGF1, FGF7, FGF9, FGFR1, FGFR1OP2, FHL1, FHOD1, FIBIN, FIGNL1, FILIP1L, FJX1, FKBP11, FKBP1A, FKBP3, FKBP7, FLNB, FLNC, FLOT2, FMN1, FN1, FNBP4, FNDC3A, FOS, FOSL2, FOXF1, FOXL1, FOXL2, FOXO1, FOXP1, FOXQ1, FOXRED2, FRAT2, FREM2, FRMD4A, FRMD6, FRZB, FSCN1, FSTL3, FUBP1, FUOM, FUS, FYN, FYRD1, FZD5, FZD7, FZR1, GAB2, GABARAPL2, GAD1, GADD45GIP1, GAL3ST4, GALE, GALK2, GALM, GALNT10, GALNT15, GALNT6, GAR1, GAS6, GAS7, GATAD1, GATB, GATD1, GBP1, GBP2, GBP3, GBP4, GCAT, GCHFR, GCNT1, GDAP1, GDE1, GDF15, GDPD1, GFPT1, GFUS, GGACT, GGT5, GID4, GIGYF2, GINS4, GIPC1, GIT2, GJC1, GK, GLCCI1, GLIPR1, GLIS3, GLO1, GLS, GLUL, GMCL1, GMNC, GNAI1, GNG12, GNG2, GNG4, GNL3, GOLT1B, GORASP1, GPN3, GPNMB, GPR137B, GPR153, GPR155, GPR183, GPX3, GRAMD1A, GRIA4, GRSF1, GSE1, GSN, GSS, GSTA1, GTF3C6, GTPBP8, GUSB, GZF1, H6PD, HACD4, HAGH, HAND2, HAPLN3, HAS2, HAUS3, HBEGF, HBP1, HDAC1, HDAC4, HDAC6, HEATR3, HEBP2, HECA, HEG1, HENMT1, HERPUD2, HES6, HEY1, HFE, HIF1AN, HIPK2, HIPK3, HK2, HMGA1, HMGB3, HNMT, HNRNPA3, HNRNPD, HNRNPDL, HNRNPK, HNRNPM, HNRNPR, HNRNPU, HOMER1, HOMER3, HOXA5, HOXC8, HPD, HPRT1, HRAS, HRH1, HS2ST1, HS6ST1, HSD11B1, HSD17B1, HSD17B10, HSF2, HSPA8, HSPB1, HSPBAP1, HYI, IARS1, ID4, IDS, IER3IP1, IFI16, IFI27, IFI27L2, IFI35, IFI6, IFIT1, IFIT2, IFIT3, IFITM10, IFNGR1, IFRD1, IFT22, IFT25, IFT80, IGDCC4, IGFBP1, IGFBP2, IGFBP3, IGFBP4, IGIP, IKBIP, IKZF5, IL11, IL15, IL17RC, IL1B, IL1R1, IL20, IL33, IL33R, IL6ST, ILF3, ILK, IMMP2L, ING1, ING3, INHBA, INMT, INPP1, INSR, INTS10, INTS4, INTS9, IPO5, IQCK, IQGAP1, IRAG1, IRAK2, IRF1, IRF2BP2, IRS2, ISG15, ITGA5, ITGB1BP1, ITGBL1, ITM2B, ITPA, ITPR1, ITPR3, ITPRIP, IVD, JAG1, JARID2, JCAD, JDP2, JHY, JMJD4, JMY, JPH1, JPT1, JPT2, JUN, KAT8, KBTBD3, KBTBD6, KBTBD7, KCNE4, KCNJ14, KCNJ8, KCNK1, KCNK3, KCNMA1, KCTD10, KCTD9, KDM7A, KDR, KDSR, KHDRBS1, KHDRBS3, KHNYN, KIAA0319L, KIF1B, KIF21A, KIF26B, KIF3C, KLF12, KLF15, KLF2, KLF3, KLF4, KLF5, KLF9, KLHL15, KLHL2, KLHL21, KLHL26, KLHL5, KPNA6, KRABD5, KRAS, KRT18, KRT19, L1CAM, L3MBTL3, LAMA1, LARP1B, LASP1, LATS2, LAYN, LCLAT1, LEAP2, LEFTY1, LEFTY2, LEPR, LETMD1, LGALS3, LGMN, LIAS, LIF, LIMA1, LIMCH1, LIMD1, LIMS2, LIN52, LITAF, LLGL1, LMAN1, LMCD1, LMNA, LMNB2, LMO7, LNX2, LONRF2, LOXL1, LOXL4, LPCAT2, LRP4, LRP8, LRPAP1, LRRC17, LRRC23, LRRC49, LRRC58, LRRN4CL, LSAMP, LSM5, LSMEM1, LSR, LSS, LTBP1, LXN, LY96, LYPD1, LYRM2, LYSMD2, LZIC, MAD1L1, MAF, MAFB, MAFF, MAFG, MAFK, MAGED2, MAGOHB, MAMLD1, MAN2A2, MANBA, MANSC1, MAOA, MAOB, MAP1A, MAP1B, MAP2, MAP3K14, MAP3K2, MAP3K20, MAP3K4, MAP3K7CL, MAP4, MAP4K5, MAP7, MAPK10, MAPK12, MAPK13, MAPK3, MASP1, MAVS, MB21D2, MBD4, MBOAT2, MCC, MCEE, MCUB, ME1, ME3, MEAK7, MECR, MED7, MEF2D, MEGF9, MEST, MET, METRNL, METTL25B, METTL2B, METTL6, MFSD1, MFSD2A, MGLL, MGMT, MIA2, MIA3, MICAL1, MICAL2, MICU2, MIF4GD, MKX, MLH1, MLLT11, MLLT3, MLPH, MMD, MMP10, MMP14, MOB3A, MOB3B, MOGS, MOV10, MPDU1, MPRIP, MPZL3, MR1, MRGPRF, MRPL1, MRPL11, MRPL15, MRPL23, MRPL28, MRPL34, MRPL43, MRPS16, MRPS18C, MRPS25, MSMO1, MSN, MSRA, MSRB3, MT1F, MT1G, MT1M, MTA3, MTFR1, MTMR1, MTMR11, MTRF1L, MTUS1, MXD1, MXRA5, MYADM, MYL12A, MYL6, MYL6B, MYLIP, MYLK, MYO1B, MYO1C, MYO6, NAALADL1, NACAD, NANOS1, NAP1L1, NAV1, NAV3, NAXD, NCALD, NCBP1, NCBP3, NCDN, NDRG3, NDST1, NDUFB7, NDUFS2, NECAP2, NEDD4L, NEFM, NEGR1, NELFCD, NES, NET1, NEXN, NF1, NF2, NFE2L3, NFIL3, NFIX, NFKB1, NFKBIA, NFKBIE, NFYB, NHLRC1, NHLRC3, NIBAN1, NIBAN2, NICN1, NIN, NIPA1, NIPSNAP1, NIPSNAP3A, NLRC5, NLRP1, NME4, NMI, NOA1, NOAZFP, NOL9, NOTCH1, NPC1, NPC2, NPR1, NPTX1, NQO1, NR2C2AP, NR4A1, NR4A2, NR4A3, NREP, NRXN3, NSUN2, NT5C2, NT5M, NTAN1, NUBPL, NUDT21, NUDT4, NUFIP2, NUTF2, NXPE3, OAS3, OAZ2, OBSL1, OCEL1, OGG1, OLFML3, OLR1, OPTN, ORAI2, OSBP, OSBPL2, OSBPL3, OSGIN2, OSMR, OSR2, OSTM1, OTUD1, OTULIN, OTULINL, OXNAD1, OXTR, P2RX4, P3H2, P4HA3, P4HTM, PABPC4, PACC1, PAIP1, PAK1, PALLD, PAM, PANK1, PANK4, PANX1, PAOX, PAPPA, PAPSS1, PARM1, PARP1, PARP14, PARP3, PARP9, PARVA, PAWR, PBDC1, PBX1, PC, PCBP4, PCID2, PCMTD1, PCNX2, PCSK1, PCSK5, PCYOX1L, PCYT1A, PDCD1LG2, PDCD6, PDCL3, PDE4B, PDE4D, PDE4DIP, PDE5A, PDE9A, PDGFA, PDGFC, PDGFRA, PDGFRL, PDHB, PDK4, PDLIM2, PDLIM4, PDLIM5, PDLIM7, PDP1, PDSS1, PDXDC1, PDZD11, PEAK1, PEAR1, PENK, PER1, PEX10, PEX39, PFDN1, PFKFB2, PFKFB4, PFN1, PGAP1, PGK1, PGM2L1, PGM3, PGPEP1, PGRMC1, PHB1, PHC2, PHF10, PHKA1, PHKB, PHLDA2, PHLDB1, PHLPP2, PHTF1, PHTF2, PHYH, PI15, PID1, PIEZO1, PIF1, PIGB, PIGF, PIGL, PIGM, PIGX, PIK3R1, PIM2, PIM3, PIP4K2A, PIP4P1, PITPNC1, PKD2, PKM, PLA2G12A, PLA2G4A, PLA2G4C, PLAAT4, PLAG1, PLAUR, PLCB1, PLCL1, PLD1, PLEKHA1, PLEKHA3, PLEKHA4, PLEKHG4, PLIN2, PLIN3, PLPP1, PLPP2, PLPP3, PLPP5, PLPPR4, PLS3, PLSCR1, PLXNA1, PMEPA1, PMF1, PNISR, PNKD, PNPLA4, PODXL, POLR3B, POLR3E, POLR3H, POLRMT, POP1, POSTN, PPARA, PPARGC1A, PPAT, PPHLN1, PPIA, PPIL1, PPIL6, PPM1A, PPME1, PPP1CA, PPP1R14B, PPP2R3A, PPP3CB, PPP4C, PPP4R1, PPP4R2, PPTC7, PRDM1, PRDM8, PRDX6, PREPL, PRICKLE1, PRKAB2, PRKAG2, PRL, PRMT1, PRMT2, PRMT6, PRMT7, PROK1, PRP4K, PRPS2, PRRG1, PRSS12, PRSS23, PRSS3, PRSS35, PRTFDC1, PRUNE1, PRXL2A, PSAT1, PSMA1, PSMB7, PSMD2, PSME3, PSME4, PSPC1, PSPH, PSTK, PSTPIP2, PTGFR, PTGFRN, PTGS1, PTGS2, PTHLH, PTMS, PTP4A1, PTPRD, PTPRF, PTPRG, PTPRM, PUS7L, PWP1, PWWP3A, PWWP3B, PXN, PXYLP1, PYCARD, PYCR2, QKI, QPRT, QTMAN, RAB15, RAB20, RAB21, RAB31, RAB33B, RAB38, RAB3A, RAB3B, RABEP1, RABGAP1L, RABGGTB, RAC1, RAD23B, RAD52, RALB, RALGPS2, RANBP3, RAP1GDS1, RAPH1, RASAL2, RASD1, RASGRP1, RASL11B, RASSF4, RASSF8, RB1CC1, RBAK, RBBP6, RBBP9, RBCK1, RBL2, RBM15, RBM3, RBM33, RBMS3, RBMX, RBP4, RBPMS, RCAN1, RCAN2, RCAN3, RCBTB1, RCC1, RCL1, REL, RFX5, RGCC, RGS16, RGS2, RGS4, RGS5, RHBDF1, RHBDL2, RHEB, RHNO1, RHOB, RHOBTB2, RHOBTB3, RHOC, RICTOR, RIGI, RIMS2, RIPK2, RIPOR3, RITA1, RNF113A, RNF13, RNF144A, RNF182, RNFT1, RNMT, ROGDI, RORA, RORB, RPAIN, RPL31, RPL32, RPL35A, RPL37, RPL39L, RPS14, RRP7A, RSBN1, RSPO3, RSRC2, RSU1, RTN4, RUFY3, RUNX1T1, RWDD3, S100A10, S100A11, S100A13, S100A16, S100A3, S100A4, S1PR1, SAFB2, SALL1, SAMD9, SAMD9L, SAMHD1, SAT1, SAT2, SAXO6, SCAMP1, SCARA5, SCD, SCFD1, SCML1, SCN9A, SDC1, SDC2, SDC3, SDC4, SDCBP2, SDE2, SDHAF1, SDHAF4, SEC14L1, SEC62, SECISBP2L, SEL1L3, SELENBP1, SELENOK, SELENOW, SEMA3C, SEMA7A, SEPTIN11, SEPTIN2, SEPTIN6, SEPTIN8, SERAC1, SERP2, SERPINB6, SERPINB8, SERPINB9, SERPINE1, SERPINH1, SERPINI1, SERTAD3, SESN1, SESTD1, SFPQ, SFT2D2, SGCE, SGMS2, SGTB, SH2B3, SH2D4A, SH3BGR, SH3BGRL, SH3BGRL3, SH3BP1, SH3BP2, SH3BP5, SH3D19, SH3PXD2A, SHB, SHC1, SHFL, SHKBP1, SHMT2, SHROOM3, SIAH1, SIAH2, SIK1, SIK2, SIK3, SINHCAF, SIPA1L2, SIRT1, SIX4, SKA2, SLC11A2, SLC14A1, SLC16A3, SLC16A4, SLC17A5, SLC18B1, SLC19A2, SLC1A2, SLC22A17, SLC24A3, SLC25A19, SLC25A25, SLC25A33, SLC25A38, SLC25A43, SLC26A6, SLC2A12, SLC2A13, SLC30A5, SLC31A1, SLC35A2, SLC35A3, SLC35B4, SLC35D2, SLC36A1, SLC37A3, SLC38A5, SLC38A6, SLC39A9, SLC3A2, SLC40A1, SLC41A1, SLC47A1, SLC49A4, SLC5A3, SLC66A3, SLC6A6, SLC7A2, SLC7A6, SLC7A8, SLC9A7, SLCO2A1, SLFN11, SLIT2, SLK, SMAGP, SMARCA1, SMC6, SMCHD1, SMCO4, SMOX, SMPDL3A, SMTN, SMU1, SMURF1, SNAP25, SNED1, SNF8, SNRK, SNRNP25, SNRNP35, SNRPA1, SNRPD1, SNTB1, SNX16, SNX31, SNX6, SNX7, SNX8, SOCS1, SOCS2, SOCS3, SOCS5, SORT1, SP100, SP110, SP4, SPAG4, SPATS2L, SPEG, SPICE1, SPMIP4, SPOCD1, SPOPL, SPRYD4, SPSB3, SPTAN1, SPTBN1, SPTSSA, SPTY2D1, SREBF2, SRI, SRPX, SRR, SRSF1, SRSF11, SRSF2, SRSF6, SSBP3, SSR1, SST, ST3GAL2, ST3GAL5, ST6GALNAC5, ST6GALNAC6, ST7L, STARD4, STAT5A, STAT5B, STAT6, STC1, STC2, STEAP3, STK10, STK17A, STK17B, STK3, STMN1, STX16, STXBP1, SUB1, SULF1, SULF2, SUMF2, SUPT7L, SUSD1, SUSD6, SYNC, SYNCRIP, SYNDIG1L, SYNE1, SYNGR2, SYNPO2, SYPL2, SYTL5, SYVN1, TAB3, TADA3, TAF3, TAF5, TAGLN2, TANC1, TBC1D15, TBCB, TBL1X, TBL1XR1, TBX3, TBXA2R, TCEA3, TCEAL7, TCF3, TCF7L1, TCF7L2, TCIM, TCP1, TDP2, TDRD7, TDRP, TEAD2, TEFM, TEK, TENT5B, TENT5C, TERF2IP, TES, TESK2, TEX261, TFAP2C, TFDP1, TFPI, TFPI2, TGDS, TGFB1I1, TGFBR2, TGIF1, TGIF2, THADA, THAP3, THBS1, THBS2, THBS3, THEM4, THEMIS2, THOC2, THUMPD1, TIMM8B, TIMP3, TINAGL1, TIPARP, TK1, TLE3, TLE4, TLE6, TLK1, TLN1, TM9SF4, TMCC1, TMED4, TMEM106C, TMEM120B, TMEM126A, TMEM154, TMEM167B, TMEM17, TMEM171, TMEM177, TMEM178A, TMEM183A, TMEM200A, TMEM208, TMEM220, TMEM234, TMEM237, TMEM245, TMEM33, TMEM39A, TMEM41B, TMEM44, TMEM52B, TMEM54, TMEM68, TMEM81, TMEM87A, TMEM8B, TMF1, TMTC1, TNFRSF19, TNFSF13B, TNFSF4, TNS1, TNS3, TOM1, TP53I3, TPCN1, TPD52L1, TPGS2, TPM1, TPM2, TPM4, TPMT, TPRA1, TRA2B, TRAF5, TRAK2, TRAM2, TRAPPC5, TRDMT1, TREM1, TRERF1, TRHDE, TRIB2, TRIM14, TRIM23, TRIM32, TRIM4, TRIM59, TRIM6, TRIM8, TRIO, TRIOBP, TRIP6, TRIQK, TRNAU1AP, TRNP1, TRNT1, TRO, TRPM3, TRPV2, TSC22D3, TSEN15, TSHZ3, TSLIG1, TSPAN12, TSPAN17, TSPO, TTC13, TTC14, TTC27, TTC28, TTC39C, TTC7B, TTPAL, TUBA1A, TUBA1B, TUBA1C, TUBB2A, TUBB4B, TUBB6, TUBD1, TUBE1, TUFT1, TWF2, TWIST1, TXNDC16, TXNDC17, TXNRD2, UACA, UBA6, UBE2Q1, UBE2W, UBN2, UBR3, UCHL1, UCHL3, UFD1, UFL1, UGCG, UGGT2, UGP2, UNC119B, UPF1, UQCRH, URB1, UROS, USP13, USP15, USP31, USP38, USP44, USP46, USP54, UST, VAMP4, VAMP5, VANGL1, VASH2, VASP, VCF2, VCL, VCPKMT, VDR, VEGFC, VGLL4, VKORC1L1, VPS29, VPS35L, VPS37A, VSIR, WARS1, WDR1, WDR20, WDR4, WDR41, WDR75, WDR77, WDR86, WEE1, WFDC1, WFS1, WHAMM, WIPF1, WIPI1, WLS, WNK4, WNT4, WSB1, WT1, WTAP, XAF1, XYLT1, YIPF6, YME1L1, YPEL1, YPEL4, YRDC, YWHAB, YWHAH, YY1, ZBED1, ZBTB11, ZBTB16, ZBTB33, ZBTB38, ZBTB46, ZC3H14, ZC3H6, ZC3H7B, ZC3HC1, ZCCHC2, ZCCHC7, ZDHHC14, ZDHHC2, ZFHX4, ZFYVE27, ZHX1, ZHX2, ZMIZ1, ZMYM4, ZNF112, ZNF135, ZNF226, ZNF230, ZNF24, ZNF25, ZNF277, ZNF280D, ZNF331, ZNF33B, ZNF365, ZNF37A, ZNF397, ZNF436, ZNF439, ZNF449, ZNF451, ZNF469, ZNF503, ZNF512, ZNF516, ZNF562, ZNF567, ZNF570, ZNF577, ZNF585A, ZNF594, ZNF605, ZNF655, ZNF672, ZNF69, ZNF780A, ZNF789, ZNF805, ZNF836, ZNF880, ZNRF1, ZRANB1, ZSCAN26, ZSWIM6, ZUP1
